Paper: PMC4951315
Gene lists read by software from the paper's tables and supplementary files (Rummagene). Names were converted to human gene symbols, whatever the organism studied; row order is not kept.

Column: oncotarget-07-18631.nxml--Gene
Caption: GWAS were evaluated. Among 10 SNPs, 6 SNPs were from Caucasian based studies and **4**  Reported RCC risk-associated SNPs from studies other than GWAS in different populationAGTEPAS1AGTR1VEGFAPTPRDMTAPRKIPpre-miR-27a
Genes (7): MTAP, PEBP1, AGTR1, VEGFA, PTPRD, AGT, EPAS1
